Gene lists read by software from the paper's tables and supplementary files (Rummagene). Names were converted to human gene symbols, whatever the organism studied; row order is not kept.

Genes (56): APC, ARID1A, ARID1B, ARID2, ATM, ATRX, BAP1, CSF1R, CSMD3, CTNNB1, DAXX, DSCAML1, EGFR, ERBB4, FGFR2, FGFR3, FLT3, GNAS, HLTF, HRAS, IDH1, JAK2, KAT6A, KAT6B, KDM5C, KDR, KIT, KMT2A, KMT2C, KMT2D, KRAS, LRP1B, MEN1, MET, NCAM2, NOTCH2, PBRM1, PCLO, PDGFRA, PIK3CA, PTEN, PTPN11, PTPRZ1, RAI1, RB1, RIN3, SETD2, SMARCA2, SMARCA4, SPHKAP, STK11, TDRD7, THSD7B, TP53, TSC1, TSC2
Column: PATH-241-488-s001.docx-0-Mutation_distribution_among_histological_subtypes
Caption: Table S3. Prevalence of mutations in 88 genes for 148 lung neuroendocrine tumours. Related to Figure S2A and Table 2  Click here for additional data file

Paper: PMC5324596
